Paper: PMC11368698 (part 2 of 2)
Gene lists read by software from the paper's tables and supplementary files (Rummagene). Names were converted to human gene symbols, whatever the organism studied; row order is not kept.

Column: mmc3.xlsx-Bulk_DEG-Name
Genes (2435): AAK1 ABCA2 ABCA7 ABCC3 ABHD10 ABHD14B ABHD2 ABHD3 ABHD4 ABITRAM ABL1 ABL2 ABLIM1 ABR ABRACL ABRAXAS1 ABT1 ACAT1 ACBD3 ACKR2 ACO1 ACOT9 ACP1 ACP3 ACP5 ACSS2 ACTG1 ACTL6A ACTR10 ACTR6 ACVR2B ACYP2 ADAM12 ADAMTSL4 ADCY3 ADCY4 ADCY9 ADGRD1 ADGRE1 ADGRE3 ADGRL4 ADH5 ADI1 ADPRM ADSL AFAP1 AGO1 AGPAT3 AGRN AHNAK AHNAK2 AIF1 AIG1 AK2 AK6 AKAP13 AKAP8L AKAP9 ALDH9A1 ALG14 ALG5 ALK ALKBH1 ALKBH5 ALOX15B AMACR AMD1 AMDHD1 AMFR ANAPC10 ANAPC11 ANAPC13 ANAPC15 ANAPC16 ANKHD1 ANKRD12 ANKRD17 ANKRD22 ANKRD28 ANKRD39 ANKRD46 ANKRD49 ANKRD9 ANOS1 ANPEP ANXA5 AP1S1 AP2S1 AP5B1 API5 APIP APLP2 APOBEC3B APOBEC3F APOBEC3G APOBR APOE APOO APP APRT APTX ARAP1 ARF5 ARFIP1 ARHGAP15 ARHGAP33 ARHGAP35 ARHGAP39 ARHGAP5 ARHGDIB ARHGEF12 ARHGEF40 ARID1B ARIH1 ARL3 ARL6 ARL6IP6 ARLN ARMC1 ARMC10 ARMC2 ARPC1A ARPC2 ARPC3 ARPC4 ARPC5 ARPIN ARRDC2 ARSB ARV1 ASF1A ASGR2 ASIC1 ASL ASNS ASNSD1 ATF1 ATG12 ATG3 ATG5 ATG9A ATIC ATP11A ATP2C1 ATP5F1C ATP5F1E ATP5IF1 ATP5MC1 ATP5MC3 ATP5ME ATP5MF ATP5MG ATP5MJ ATP5MK ATP5PB ATP5PD ATP5PF ATP5PO ATP6AP1 ATP6V0A1 ATP6V0D2 ATP6V0E1 ATP6V1E1 ATP6V1G1 ATP8A1 ATP9A ATPAF1 ATRAID ATRN ATRX ATXN1 AURKA AURKB AVPI1 B2M B3GALNT1 B3GNT7 B4GALT5 BABAM1 BAG2 BANF1 BARD1 BATF3 BBIP1 BCAR1 BCAS2 BCCIP BCL2A1 BCL9L BCOR BEAN1 BET1 BHLHE40 BICD2 BICDL1 BICRAL BIN2 BLOC1S1 BLOC1S2 BLOC1S6 BLTP1 BLTP3A BLVRB BLZF1 BMAL1 BMP1 BMPR2 BNIP1 BOD1L1 BOLA3 BORA BORCS8 BPGM BPNT1 BPTF BRIX1 BRK1 BRWD3 BST1 BST2 BTBD10 BTF3 BTF3L4 BUB3 BUD31 BZW1 BZW2 C11orf58 C11orf71 C12orf60 C12orf75 C14orf119 C16orf95 C17orf58 C18orf21 C18orf54 C19orf53 C1D C1GALT1C1 C1QBP C1RL C1S C1orf50 C1orf53 C1orf54 C2orf76 C3 C3orf38 C4orf33 C4orf46 C5orf15 C8orf76 C8orf88 C9orf40 C9orf85 CA8 CACNB4 CACYBP CALCOCO1 CALD1 CALHM2 CALHM6 CALM2 CAMSAP2 CAMTA1 CAPG CAPZA1 CAPZA2 CAPZB CARD16 CARHSP1 CASK CASP7 CAVIN1 CBLB CBR1 CBX3 CCDC138 CCDC167 CCDC28A CCDC32 CCDC34 CCDC59 CCDC82 CCDC89 CCDC90B CCDC92 CCL18 CCL23 CCL24 CCL8 CCNB1IP1 CCNB2 CCNDBP1 CCNF CCNH CCNQ CCSER2 CCT3 CCT4 CCT7 CCT8 CD109 CD163L1 CD180 CD1C CD200R1 CD33 CD38 CD47 CD48 CD58 CD63 CD68 CD79B CD82 CD84 CD93 CDC123 CDC14B CDC25A CDC42 CDC42BPB CDC50A CDC6 CDC7 CDCA3 CDCA4 CDCA7 CDH1 CDH3 CDH5 CDK2AP1 CDKN2C CDKN3 CDR2 CDT1 CEACAM1 CELSR1 CELSR2 CENPA CENPI CENPK CENPL CENPM CENPP CENPQ CENPT CENPU CENPW CEP15 CEP170B CEP20 CEP290 CEP350 CEP57L1 CERT1 CETN2 CFAP161 CFAP20 CFL1 CFL2 CGRRF1 CHAC2 CHAF1B CHCHD1 CHCHD5 CHCHD7 CHD2 CHD3 CHD4 CHD8 CHIC2 CHIT1 CHMP5 CHPF2 CIAO2A CIAO2B CIC CINP CIP2A CISD1 CISD2 CISD3 CKAP2 CKAP4 CKLF CKS1B CKS2 CLCN3 CLCN5 CLCN6 CLCN7 CLDN1 CLDN4 CLDND1 CLEC12A CLEC2B CLIC1 CLIP1 CLIP2 CLIP4 CLMN CLPTM1 CLSPN CLTA CMC1 CMC2 CMSS1 CNEP1R1 CNIH1 CNIH3 CNNM2 CNNM3 CNNM4 CNOT1 CNOT12 CNOT8 CNTNAP1 COA1 COA3 COA4 COA5 COA6 COA8 COL17A1 COL1A2 COL20A1 COL5A1 COL6A1 COL6A3 COL8A2 COLEC12 COMMD1 COMMD10 COMMD2 COMMD3 COMMD4 COMMD5 COMMD6 COMMD7 COMMD8 COMT COPE COPS2 COPS3 COPS4 COPS5 COPS6 COPS9 COQ10B COQ3 COQ5 COQ8A CORO1A COTL1 COX14 COX16 COX4I1 COX5A COX5B COX6A1 COX6C COX7A2 COX7A2L COX7B COX7C COX8A COXFA4 CPD CPEB2 CPS1 CPT1A CR1 CR2 CRADD CRBN CREBBP CREM CRIPT CRTC3 CRYAA CRYBA1 CRYBA2 CRYBA4 CRYBB1 CRYBB2 CRYBB3 CRYGA CRYGS CRYZ CRYZL1 CSF3R CSNK2B CSRP1 CTIF CTSA CTSD CTSK CTSL CTSO CTSZ CTTN CUX1 CWC15 CWF19L1 CXADR CXCL10 CXCL6 CXXC5 CYB561A3 CYB5R2 CYB5R4 CYC1 CYCS CYP1B1 CYP27A1 CYP2R1 CYP39A1 CYRIB CYTIP CZIB DAB2IP DACT1 DAD1 DAG1 DAZL DBF4 DBP DCAF13 DCAF7 DCBLD2 DCK DCTN3 DCTN6 DCTPP1 DCUN1D5 DDI2 DDIAS DDT DDX18 DDX39A DDX42 DDX47 DDX52 DECR1 DENND11 DENND4C DEPDC1B DERA DERL2 DGCR2 DGUOK DHCR24 DHCR7 DHFR DHRS3 DIAPH3 DICER1 DIMT1 DIXDC1 DLGAP1 DMAC2L DMXL1 DMXL2 DNA2 DNAAF2 DNAAF9 DNAH14 DNAI3 DNAJC15 DNAJC19 DNAJC8 DNM3 DNTTIP2 DOCK2 DOCK6 DOP1B DPH3 DPH5 DPH6 DPM1 DPM3 DPP4 DPP9 DPY30 DPYSL3 DR1 DSC2 DSG2 DSP DSTN DSTYK DTD2 DTL DTWD1 DTYMK DUS4L DUSP11 DUSP23 DUSP6 DUT DYNC1H1 DYNC2LI1 DYNLL1 DYNLL2 DYNLT1 E2F7 EAF2 EAPP EBAG9 EBPL ECD ECHS1 ECI2 EDEM1 EEF1A1 EEF1AKMT1 EEF1B2 EEF1E1 EEIG1 EFCAB7 EGR2 EHD2 EIF1AX EIF1AY EIF2A EIF2AK3 EIF2B2 EIF2S1 EIF3E EIF3I EIF3K EIF3M EIF4B EIF4E EIF4E2 EIF5A ELAC1 ELAVL4 ELFN1 ELOB ELOC ELP4 ELP5 EMC3 EMC4 EMC9 EMG1 EML2 ENPP2 ENY2 EP300 EPB41 EPB41L5 EPG5 EPSTI1 ERBB2 ERC1 ERCC6L ERGIC2 ERGIC3 ERH ERI2 ERI3 ERN1 ERP27 ERP44 ESCO2 ESD ETFA ETFRF1 ETHE1 EVI2A EVI5 EXOG EXOSC2 EXOSC4 EXOSC8 EXOSC9 EZH2 FABP3 FABP5 FAM162A FAM168A FAM168B FAM204A FAM216A FAM221A FAM222B FAM234A FAM78A FANCA FANCB FANCI FANCL FARSB FASN FASTKD1 FASTKD3 FAT1 FAU FBN1 FBP1 FBXO17 FBXO22 FBXO4 FBXO8 FBXO9 FCER1G FCGR1A FCN1 FDX2 FGD6 FGFRL1 FH FIBP FIRRM FIS1 FKBP1A FKBP3 FKBP9 FLNC FLRT2 FMN1 FN1 FN3K FNDC3B FNIP2 FNTA FOLR2 FPR1 FRG1 FSCN1 FTL FUCA1 FUNDC1 FUNDC2 FUOM FXR2 GAA GABARAP GABARAPL1 GALK1 GALNS GALNT11 GALNT2 GALNT6 GANAB GAPDH GART GAS2L1 GAS2L3 GATA3 GBF1 GCC2 GCH1 GCSH GDI1 GDI2 GEMIN2 GEMIN6 GEMIN7 GET3 GFM2 GFUS GGACT GGCT GGH GGPS1 GHITM GHRL GIMAP2 GIMAP4 GIN1 GINS1 GINS2 GINS4 GLG1 GLIPR1 GLMN GLO1 GLRX GLRX2 GLRX3 GLRX5 GLUL GMFB GMFG GMNN GNA11 GNA12 GNA13 GNAI1 GNAI3 GNG10 GNG11 GNG2 GNG5 GNPDA1 GNPDA2 GNPNAT1 GOLGA2 GOLGA3 GOLGA4 GOLGA7 GOLGB1 GOLT1B GON7 GPALPP1 GPATCH2L GPATCH8 GPC4 GPN1 GPN3 GPNMB GPR107 GPR176 GPR18 GPR34 GPR65 GPRC5A GPX1 GPX3 GRAMD1B GREB1 GRHPR GRIN3B GRINA GRPEL2 GSDME GSE1 GSKIP GSTCD GSTK1 GSTM3 GSTO1 GSTZ1 GTF2A2 GTF2B GTF2E1 GTF2H2 GTF2H3 GTF2H5 GTF3A GTF3C6 GTPBP10 GTPBP8 GXYLT1 GYG1 GYPC H2AC25 H2AX H2AZ1 H2BC21 H3-3B H6PD HACL1 HADH HASPIN HAT1 HAUS1 HAUS2 HAX1 HCCS HCK HDAC1 HDAC2 HDDC2 HDLBP HEATR5A HEBP2 HECTD1 HELQ HERC1 HERC2 HEXIM1 HHEX HIGD1A HIKESHI HILPDA HINT1 HINT2 HIPK1 HIPK2 HIVEP1 HK2 HLA-C HMGB1 HMGN1 HMGN2 HMGN3 HNMT HNRNPC HNRNPUL2 HOPX HOXA10 HPF1 HPRT1 HSBP1 HSCB HSD17B11 HSPA14 HSPA1A HSPA1B HSPA5 HSPBAP1 HSPE1 HSPG2 HTATIP2 HUWE1 HYCC1 ICAM1 ICE1 IDNK IDS IFI27 IFI27L2 IFI44 IFIT5 IFITM3 IFNGR1 IFT20 IFT25 IFT43 IFT46 IFT52 IFT80 IFTAP IGF1R IGF2R IGFBP2 IGFBP4 IKBIP IL1B IL21R IL7 ILK ILKAP IMP3 IMPA1 IMPA2 ING4 INKA1 INO80C INO80D INTS12 IQGAP3 IRAG1 IRAK1BP1 IRAK4 IRF9 ISCA1 ISCA2 ISG15 ISOC2 ITGA4 ITGAE ITGAX ITGB1BP1 ITGB3BP ITGB6 ITPR1 ITPR2 ITSN2 JAGN1 JAK1 JAML JKAMP JMY JUN KALRN KANK2 KANSL3 KAT6A KAT6B KATNBL1 KBTBD3 KCNAB1 KCNC4 KCNG1 KCNMA1 KCTD2 KCTD6 KDM5A KDM6B KDM7A KGD4 KIAA0319L KIAA0513 KIAA1586 KIAA1671 KIDINS220 KIF13B KIF14 KIF15 KIF16B KIF18A KIF1A KIF1B KIF1C KIRREL1 KLHL21 KLHL6 KMT2A KMT2C KMT2E KNSTRN KPNA3 KRCC1 KRR1 KRT19 KTN1 KYAT3 LACTB2 LAMA5 LAMB1 LAMB2 LAMC1 LAMC2 LAMP1 LAMTOR1 LAMTOR2 LAMTOR3 LAMTOR4 LAMTOR5 LBR LCOR LDHA LDLRAD3 LEMD2 LGALS1 LGALS12 LIAS LILRA5 LIM2 LIN7C LIPT1 LLPH LMLN LMO4 LMTK1 LMTK2 LNPEP LOX LOXL2 LPAR6 LPIN1 LPL LPP LRP1 LRPAP1 LRR1 LRRC17 LRRC40 LRRC57 LRRK1 LSM1 LSM10 LSM2 LSM3 LSM4 LSM5 LSM6 LSM7 LSS LST1 LTA4H LTBP3 LXN LY6E LY75 LY86 LY96 LYNX1 LYPLA1 LYPLAL1 LYRM4 LYRM7 LYSMD2 MACF1 MACIR MAD2L1 MAFK MAGI1 MAGOH MAGOHB MAGT1 MALSU1 MAMDC2 MAN2A1 MAN2B1 MAN2B2 MANBA MAP3K2 MAP4K4 MARCKSL1 MARCO MAST2 MAT2B MBOAT7 MCM10 MCM7 MCOLN1 MCRIP1 MCTS1 MCUB MDH1 MEA1 MEAF6 MECP2 MED21 MED28 MED30 MED4 MED6 MED7 MEGF8 MEIS3 MELK MELTF METAP1 METTL17 METTL18 METTL25 METTL2A METTL2B METTL5 METTL6 MFF MFSD2A MGAT4B MGMT MGST2 MGST3 MIA3 MICALL2 MICOS10 MICOS13 MIEN1 MIIP MILR1 MIMS1 MINK1 MIS12 MISO1 MITD1 MITF MIX23 MLC1 MLEC MLX MLXIP MLXIPL MMAB MMADHC MMP15 MNAT1 MND1 MNMIP1 MOB1A MOCS2 MOGS MORF4L1 MORF4L2 MORN2 MPDZ MPG MPHOSPH8 MPLKIP MPND MPV17 MRAS MRC2 MRO MRPL1 MRPL11 MRPL12 MRPL13 MRPL14 MRPL15 MRPL17 MRPL18 MRPL20 MRPL21 MRPL22 MRPL23 MRPL24 MRPL27 MRPL3 MRPL30 MRPL32 MRPL33 MRPL34 MRPL35 MRPL36 MRPL39 MRPL40 MRPL42 MRPL43 MRPL44 MRPL45 MRPL46 MRPL47 MRPL48 MRPL50 MRPL51 MRPL52 MRPL53 MRPL54 MRPL57 MRPL58 MRPL9 MRPS10 MRPS11 MRPS12 MRPS14 MRPS15 MRPS16 MRPS17 MRPS18A MRPS18B MRPS18C MRPS21 MRPS22 MRPS23 MRPS27 MRPS28 MRPS30 MRPS31 MRPS33 MRPS35 MRPS7 MRRF MRTO4 MS4A6A MSMO1 MTCL2 MTERF1 MTERF3 MTFMT MTFP1 MTFR2 MTG1 MTHFD2L MTIF3 MTOR MTR MTRES1 MTRF1 MTUS1 MX1 MXD3 MXRA5 MYBL1 MYC MYCBP2 MYG1 MYL12A MYL12B MYL6 MYL6B MYO10 MYO1C MYO1D MYO5A MYO5B MYOZ2 MZT1 MZT2B NAA10 NAA20 NAA38 NACA NACC2 NAE1 NAIP NAP1L5 NAT1 NATD1 NAV2 NAXE NBAS NBPF1 NBPF10 NBR1 NCAPG2 NCEH1 NCK1 NCKAP1 NCOA2 NCOR1 NDFIP1 NDFIP2 NDUFA1 NDUFA11 NDUFA12 NDUFA13 NDUFA2 NDUFA3 NDUFA5 NDUFA6 NDUFA7 NDUFA8 NDUFA9 NDUFAB1 NDUFAF1 NDUFAF2 NDUFAF4 NDUFAF5 NDUFAF6 NDUFB1 NDUFB10 NDUFB11 NDUFB2 NDUFB3 NDUFB4 NDUFB5 NDUFB6 NDUFB7 NDUFB8 NDUFB9 NDUFC1 NDUFC2 NDUFS3 NDUFS5 NECAB1 NECTIN1 NECTIN4 NEDD8 NEIL3 NELFE NEXMIF NF1 NFE2L1 NFU1 NGDN NHP2 NHSL1 NIFK NIN NIPSNAP2 NIPSNAP3A NIT2 NMD3 NME1 NME6 NMI NMRAL1 NMRK1 NOC3L NOD1 NOD2 NOMO2 NOMO3 NOP10 NOTCH2 NOTCH3 NOXA1 NPC1 NPC2 NPM1 NPM3 NRBF2 NREP NRGN NRP2 NSD1 NSL1 NSMCE2 NSMCE4A NT5C3B NT5DC2 NTAQ1 NUAK2 NUCB1 NUDT1 NUDT15 NUDT2 NUDT5 NUF2 NUFIP2 NUMA1 NUP37 NUP42 NUP54 NUP88 NUTF2 NXT1 OAS2 OAS3 OAZ1 OCIAD1 ODF2L OGA OIP5 OLA1 OLIG2 OLR1 OPLAH OPN3 ORC1 ORC4 ORC5 ORC6 ORMDL2 OSBP OSBPL1A OSCAR OSER1 OSGEPL1 OSGIN1 OST4 OSTC OTUD6B OTULINL OXCT1 OXLD1 OXSM P3H1 P4HA2 PADI2 PAIP2 PAK1IP1 PALLD PAPLN PAPPA PAPSS2 PARK7 PARPBP PAXX PBK PBXIP1 PCDH12 PCDHA11 PCDHA2 PCDHAC1 PCDHAC2 PCDHB16 PCDHB5 PCDHGA10 PCDHGA3 PCDHGB4 PCDHGB6 PCDHGC3 PCID2 PCLO PCMT1 PCNA PCNP PCYOX1 PDCD10 PDCD2 PDCD6 PDCL3 PDE4DIP PDE6D PDHB PDK3 PDXDC1 PEAK1 PECR PEG3 PELI3 PER3 PET100 PEX11B PEX2 PFDN1 PFDN4 PFDN5 PFDN6 PFKFB2 PFN1 PGAM1 PGAP6 PGK1 PGM2L1 PHACTR1 PHB1 PHB2 PHF11 PHF5A PHGDH PHLDA3 PHLPP2 PHPT1 PHRF1 PHYH PIGF PIGH PIK3C2A PINK1 PIP4P2 PKD1 PLA2G4A PLA2G4C PLA2G7 PLAAT4 PLAU PLAUR PLCH1 PLCL1 PLD1 PLD3 PLEK2 PLEKHB1 PLEKHG2 PLEKHG4 PLEKHM1 PLGRKT PLPP3 PLRG1 PLSCR1 PLXNA1 PLXNA2 PLXNB2 PLXND1 PMEPA1 PNO1 PNP PNPLA3 PNPLA6 PNPO PNPT1 PNRC2 POC1A POC1B POC5 POLB POLE2 POLE3 POLE4 POLR1C POLR1D POLR1F POLR1H POLR2D POLR2F POLR2G POLR2H POLR2I POLR2J POLR2K POLR2L POLR3C POLR3G POLR3K POM121C POMP POMT1 POMT2 PON2 POP4 POP5 POP7 POU2F1 PPA1 PPA2 PPARA PPCDC PPHLN1 PPIA PPIB PPIH PPIL1 PPIL3 PPM1H PPM1N PPP1CA PPP1R37 PPP2R3C PPP4C PRADC1 PRC1 PRDX1 PRDX2 PRDX3 PRDX4 PRELID1 PRELID3B PRIM1 PRIM2 PRIMPOL PRKAA1 PRKACB PRKAG1 PRKCSH PRMT1 PRMT3 PRORP PRPF38A PRPF8 PRPS1 PRPSAP2 PRRC2B PRRC2C PRTFDC1 PRX PSMA1 PSMA2 PSMA3 PSMA4 PSMA5 PSMA6 PSMA7 PSMB1 PSMB10 PSMB2 PSMB3 PSMB4 PSMB6 PSMB7 PSMB8 PSMB9 PSMC2 PSMC6 PSMD10 PSMD13 PSMD14 PSMD6 PSMD8 PSME1 PSME2 PSME3IP1 PSMG1 PSMG2 PSMG4 PTAFR PTCHD4 PTGDS PTGES3L PTGFRN PTGS1 PTMA PTPN2 PTPRB PTPRH PTPRK PTPRN2 PTPRO PTRH2 PTRHD1 PTS PTTG1 PUS7L PWP1 PXMP2 PYCARD PYCR3 PYM1 PYROXD2 QNG1 QSOX1 R3HDM2 RAB11A RAB11FIP1 RAB32 RAB33A RAB3GAP1 RAB42 RAB9A RABIF RAD51 RAD51AP1 RAD51B RAD51C RAD54L RAE1 RALB RALGAPA2 RALGAPB RAMAC RAN RANBP1 RANBP2 RAP1A RAP1B RAP1GDS1 RAPGEF1 RASAL1 RASAL2 RASAL3 RASGRP2 RASL11A RASSF4 RB1 RBBP6 RBBP7 RBIS RBM15 RBM18 RBM3 RBM45 RBM7 RBMS2 RBMX RBX1 RCBTB2 RCHY1 RCN2 RDH10 RELB RETSAT RFC3 RFC4 RFC5 RFLNB RGS10 RGS18 RHEB RHEBL1 RHOA RHOBTB1 RHOC RIDA RILPL1 RLIG1 RMDN1 RMI1 RMP64 RNASE2 RNASEH2A RNASEH2B RNASEH2C RNF115 RNF138 RNF14 RNF150 RNF157 RNF181 RNF2 RNF20 RNF213 RNF7 RNFT1 ROMO1 RP2 RPA3 RPAP2 RPE RPF1 RPF2 RPIA RPL10 RPL10A RPL11 RPL12 RPL13 RPL13A RPL14 RPL15 RPL17 RPL18 RPL18A RPL19 RPL22 RPL22L1 RPL23 RPL23A RPL24 RPL26 RPL26L1 RPL27 RPL27A RPL28 RPL29 RPL30 RPL31 RPL32 RPL34 RPL35 RPL35A RPL36 RPL37 RPL37A RPL38 RPL39 RPL4 RPL41 RPL5 RPL6 RPL7 RPL7A RPL8 RPL9 RPLP0 RPLP1 RPLP2 RPP25L RPP30 RPP40 RPRD2 RPS10 RPS11 RPS12 RPS13 RPS14 RPS15 RPS15A RPS16 RPS17 RPS18 RPS19 RPS20 RPS21 RPS23 RPS24 RPS25 RPS27A RPS27L RPS28 RPS29 RPS3 RPS3A RPS4X RPS4Y1 RPS5 RPS6 RPS6KB2 RPS7 RPS8 RPS9 RPSA RRBP1 RREB1 RSAD2 RSF1 RSL24D1 RTKN2 RTN1 RTN4R RTRAF RTTN RUBCNL RUFY1 RUVBL1 RWDD1 RWDD2B RWDD3 RWDD4 RYK S100A1 S100A10 S100A4 S100A6 S100A9 SAAL1 SAMD4A SAMM50 SAMSN1 SAP18 SAPCD2 SAR1B SARNP SBF2 SCARB1 SCML1 SCOC SDF2 SDHAF2 SDHAF3 SDHAF4 SDHB SDHC SDHD SEC11A SEC11C SEC22A SEC24A SEC31A SEC61B SEC61G SELENOH SELENOK SELENOP SELENOT SELENOW SELPLG SEMA6B SEMA7A SENP8 SERF2 SERPINB1 SERPINB6 SERPINB9 SERPINE1 SERTAD1 SETD2 SETMAR SETX SEZ6L2 SF3B5 SF3B6 SFR1 SFRP2 SFT2D1 SGO1 SH3BGRL SH3BP5 SHANK1 SHCBP1 SHLD1 SHPRH SIDT2 SIGLEC11 SIGLEC15 SIGLEC16 SIGLEC5 SIRPA SIVA1 SKA2 SKIC8 SKP1 SLBP SLC12A7 SLC15A2 SLC15A3 SLC16A6 SLC19A3 SLC25A14 SLC25A23 SLC25A26 SLC25A3 SLC25A46 SLC25A5 SLC26A11 SLC27A1 SLC27A5 SLC28A3 SLC29A1 SLC30A2 SLC31A1 SLC35A5 SLC36A1 SLC38A9 SLC39A11 SLC39A7 SLC4A8 SLC5A3 SLC5A9 SLC66A3 SLC6A12 SLC6A7 SLC6A8 SLC7A2 SLC8B1 SLC9A1 SLC9A6 SLC9A7 SLC9A9 SLC9B1 SLIRP SLPI SMARCE1 SMCHD1 SMDT1 SMIM11 SMIM19 SMIM20 SMIM26 SMIM30 SMIM7 SMIM8 SMPD1 SNAP23 SNAPIN SNCG SNRNP25 SNRNP27 SNRNP40 SNRPA1 SNRPB SNRPB2 SNRPC SNRPD1 SNRPD2 SNRPD3 SNRPE SNRPF SNRPG SNTB2 SNU13 SNX19 SNX2 SNX24 SNX29 SNX3 SNX30 SNX33 SNX6 SOAT1 SOD1 SORBS3 SORL1 SOX13 SPA17 SPAG9 SPATA6 SPATA7 SPATA9 SPC24 SPCS1 SPCS3 SPEN SPG11 SPINT1 SPIRE1 SPN SPRYD4 SPTAN1 SPTBN4 SPTSSA SQOR SRC SREBF2 SRGN SRI SRP14 SRP19 SRP9 SRPRB SRPX SRSF3 SRSF6 SRSF7 SS18L2 SSBP1 SSBP2 SSNA1 SSR3 SSR4 ST6GALNAC6 ST8SIA4 STAG1 STAP1 STARD3NL STARD4 STAT5A STEAP3 STING1 STK17B STK26 STK32B STMN1 STOML2 STRAP STRN STX6 STX7 STX8 STYXL1 SUB1 SUCLA2 SUCLG1 SUGT1 SUMO1 SUMO2 SUPT4H1 SUPT5H SUPT6H SVBP SYT4 TADA1 TAF1 TAF11 TAF1B TAF9 TANC2 TANK TAOK1 TARBP2 TATDN1 TATDN3 TBC1D2 TBC1D2B TBC1D30 TBC1D7 TBCA TBCE TBP TBPL1 TBXAS1 TCEAL1 TCEAL8 TCF19 TCF20 TDG TDO2 TDRD10 TDRD3 TDRD6 TEAD1 TECPR2 TEDC2 TEFM TEKTIP1 TES TESK1 TET3 TFAM TFB1M TFB2M TFCP2L1 TFDP1 TFRC TGDS TGFA TGFB2 TGOLN2 THAP1 THAP10 THG1L THOC7 THYN1 TIA1 TIAL1 TICRR TIE1 TIFA TIGAR TIMM10 TIMM13 TIMM17A TIMM21 TIMM23 TIMM8A TIMM8B TIMM9 TIMMDC1 TIMP2 TIPE2 TIPRL TJP1 TK2 TLCD2 TLN2 TM2D1 TM2D2 TMA16 TMA7 TMBIM4 TMCC1 TMCO1 TMED2 TMED7 TMEM106C TMEM109 TMEM126A TMEM126B TMEM127 TMEM128 TMEM132A TMEM138 TMEM141 TMEM14A TMEM14B TMEM14C TMEM151A TMEM154 TMEM164 TMEM165 TMEM176A TMEM179B TMEM218 TMEM223 TMEM245 TMEM254 TMEM256 TMEM258 TMEM267 TMEM35B TMEM50B TMEM59 TMEM60 TMEM67 TMEM68 TMEM70 TMEM71 TMPRSS13 TMSB10 TMSB4X TMT1A TMTC1 TNC TNF TNFAIP8 TNFRSF8 TNFSF10 TNFSF13B TNIK TNKS TNS3 TOMM22 TOMM34 TOMM5 TOMM6 TOMM7 TONSL TOP1MT TOR4A TP53BP1 TPM3 TPM4 TPMT TPPP TPRKB TPT1 TRA2A TRA2B TRAF3 TRAPPC13 TRAPPC2L TRAPPC3 TRDMT1 TRDN TRERF1 TRIAP1 TRIM13 TRIM47 TRIM56 TRIM59 TRIM65 TRIM9 TRIP11 TRIP13 TRMO TRMT10A TRMT10C TRNAU1AP TRNT1 TRPM2 TRPV4 TRRAP TRUB2 TSEN15 TSG101 TSKU TSLIG1 TSN TSNAX TSPYL5 TTC1 TTC28 TTC3 TTC39C TTC5 TTC7B TTC9C TTK TUBA1A TUBA1B TULP4 TWF1 TWSG1 TXNDC17 TXNDC9 TXNL1 TXNL4A TXNRD2 TYMS UBA2 UBA3 UBA52 UBE2A UBE2B UBE2D2 UBE2D3 UBE2E1 UBE2E2 UBE2L3 UBE2L6 UBE2N UBE2Q2 UBE2T UBE2V2 UBL5 UBLCP1 UBN1 UBR3 UBR5 UBXN8 UCHL3 UFD1 UFSP2 UNC13B UNC45A UNC50 UPRT UQCC2 UQCC5 UQCR10 UQCR11 UQCRB UQCRC2 UQCRH UQCRHL UQCRQ URM1 UROD UROS USF3 USP24 USP54 UTP11 UTP23 UXT VAC14 VAMP8 VAPA VASH1 VBP1 VCF2 VDAC1 VDAC3 VMA12 VMA21 VMO1 VMP1 VNN2 VPS13B VPS13D VPS25 VPS26A VPS29 VPS39 VPS45 VRK1 VTA1 VWA5A VWA8 WARS2 WASHC3 WASL WDFY1 WDR41 WDR54 WDR7 WDR81 WFS1 WNK1 WNK2 WNT5A WWC3 XPC XRCC4 XTBD1 YAE1 YAF2 YEATS4 YPEL5 YRDC YWHAB YWHAE YWHAQ ZBTB26 ZBTB34 ZBTB38 ZBTB4 ZBTB6 ZBTB7A ZBTB7C ZC3H13 ZC3H15 ZCCHC10 ZCCHC14 ZCCHC17 ZCCHC2 ZCCHC9 ZCRB1 ZDHHC13 ZDHHC7 ZER1 ZFAND1 ZFAND6 ZFP36L2 ZFYVE26 ZHX3 ZKSCAN1 ZMAT3 ZNF100 ZNF106 ZNF138 ZNF140 ZNF200 ZNF219 ZNF229 ZNF273 ZNF277 ZNF280D ZNF311 ZNF316 ZNF32 ZNF35 ZNF358 ZNF367 ZNF37A ZNF385A ZNF410 ZNF441 ZNF461 ZNF469 ZNF511 ZNF552 ZNF558 ZNF562 ZNF585B ZNF592 ZNF593 ZNF609 ZNF627 ZNF629 ZNF646 ZNF670 ZNF675 ZNF680 ZNF704 ZNF706 ZNF709 ZNF717 ZNF77 ZNF799 ZNF835 ZNF85 ZNF865 ZNF891 ZNG1B ZNHIT1 ZNHIT3 ZRANB1 ZRANB2 ZSWIM9 ZWINT ZXDA ZZEF1

Column: mmc4.xlsx-Intersection_ChIP_with_RNA_seq-2000-2020_QIAGEN_All_rights_reserved
Genes (638): ABHD2 ABL1 ABT1 ACOT9 ACP3 ACTL6A ACYP2 ADAMTSL4 ADGRE3 ADH5 ADPRM ADSL AK2 AKAP9 ALDH9A1 ALG14 ALKBH1 ALKBH5 AMACR AMDHD1 AMFR ANAPC10 ANAPC16 ANKRD17 ANKRD39 ANKRD9 ANPEP APIP APLP2 APOBEC3F APOE ARAP1 ARHGAP15 ARHGAP39 ARHGDIB ARL6 ARMC10 ARMC2 ARPC4 ARSB ASF1A ATG3 ATG5 ATIC ATP2C1 ATP5MC1 ATP5ME ATP5MF ATP6V0E1 ATRX B3GALNT1 B3GNT7 BABAM1 BANF1 BATF3 BIN2 BMAL1 BNIP1 BOD1L1 BRIX1 BTF3 BTF3L4 BUD31 BZW1 C12orf60 C18orf21 C3 C4orf33 C4orf46 C9orf40 CALCOCO1 CBLB CCDC34 CCDC59 CCDC82 CCL23 CCNB2 CCSER2 CCT8 CD63 CD93 CDC123 CDC14B CDC50A CDCA7 CDKN2C CENPM CEP290 CEP57L1 CFAP20 CHAC2 CHCHD1 CIAO2A CIP2A CKAP2 CLCN3 CLDN1 CLEC12A CLIC1 CLIP4 CLPTM1 CLTA CMSS1 CNNM2 CNNM3 CNOT8 COA1 COA5 COMMD1 COMMD10 COMMD5 COMT COPS3 COPS6 COPS9 COQ10B COX5A COX6C COX7A2 COXFA4 CPD CRADD CREM CRYBB1 CRYZ CUX1 CYC1 CYP1B1 DACT1 DAD1 DCTPP1 DCUN1D5 DDX39A DDX47 DGUOK DICER1 DIMT1 DLGAP1 DMXL2 DNAI3 DNAJC19 DNTTIP2 DOCK2 DOP1B DPH3 DPP9 DPY30 DSC2 DTL DUS4L DUT EBAG9 ECHS1 EDEM1 EEF1E1 EFCAB7 EIF1AX EIF2B2 EIF4E ELAC1 ELP5 EML2 EPB41 ERH ESCO2 EVI2A EXOSC2 FAM168A FAM222B FANCA FASTKD3 FBXO9 FLRT2 FMN1 FNTA FUOM GALNT11 GART GDI1 GEMIN6 GEMIN7 GFUS GGCT GGH GHITM GIN1 GINS1 GLRX2 GMNN GNA11 GNA13 GNAI1 GNAI3 GNG5 GOLGA3 GOLGB1 GPN3 GPR176 GPR18 GPR65 GPX1 GRHPR GRINA GRPEL2 GTF2H2 GTF2H3 GTF3C6 GTPBP8 GYG1 H2AZ1 H2BC21 HADH HAT1 HAUS1 HEATR5A HIKESHI HILPDA HINT2 HIPK1 HLA-C HYCC1 IFT46 IFTAP IL1B IMP3 IMPA1 ING4 INO80C INO80D INTS12 IRAK1BP1 ISG15 ITGA4 ITGB1BP1 JAK1 JAML JKAMP JMY KANSL3 KBTBD3 KIAA0513 KIF16B KLHL21 KRR1 LACTB2 LAMTOR1 LAMTOR3 LBR LDHA LGALS1 LGALS12 LIAS LIPT1 LMO4 LNPEP LRR1 LRRC57 LSM1 LSM2 LSM4 LSM5 LSM7 LST1 LY86 LYPLAL1 LYSMD2 MACIR MAD2L1 MAGI1 MAGOHB MALSU1 MAN2B1 MCM7 MEAF6 MED28 MED6 MED7 METTL18 METTL2B METTL5 MFF MICALL2 MIS12 MITD1 MLX MLXIP MMP15 MNAT1 MNMIP1 MOCS2 MORF4L1 MPLKIP MRAS MRO MRPL14 MRPL18 MRPL3 MRPL32 MRPL35 MRPL36 MRPL39 MRPL40 MRPL44 MRPL45 MRPL47 MRPL48 MRPL51 MRPL52 MRPS15 MRPS17 MRPS22 MRPS31 MRPS35 MS4A6A MTCL2 MTR MTRF1 MTUS1 MX1 MXD3 MYBL1 MYO1C NAA20 NAT1 NBR1 NCAPG2 NCEH1 NCOR1 NDFIP2 NDUFA12 NDUFA7 NDUFAF1 NDUFB6 NDUFB9 NDUFC1 NECTIN4 NFE2L1 NGDN NHP2 NIT2 NME1 NME6 NOC3L NOD2 NOP10 NREP NSL1 NTAQ1 NUDT2 NUFIP2 NUMA1 NUP37 NUTF2 OAS3 OLIG2 ORC1 ORC4 ORMDL2 OSGEPL1 OXLD1 PAIP2 PALLD PARK7 PBK PCDHGA10 PDCD10 PDCL3 PDK3 PDXDC1 PFDN1 PFKFB2 PGAM1 PGK1 PHB1 PHF11 PHYH PLA2G4A PLCL1 PLRG1 PLXND1 POC1A POC1B POLB POLE3 POLE4 POLR1H POLR2D POLR2J POLR2K POLR3G POLR3K POMP POMT1 PON2 POP4 POP5 POP7 PPCDC PPIA PPIB PPIH PPIL1 PPIL3 PPP1CA PPP1R37 PPP4C PRELID1 PRIM2 PRKACB PRMT1 PRORP PRPF8 PSMA1 PSMA4 PSMB1 PSMB4 PSMB8 PSMB9 PSMD14 PSMD6 PSMG1 PSMG2 PTGS1 PTPRO PTS PYCARD QSOX1 R3HDM2 RAB11A RAB11FIP1 RAB32 RAD51B RAD51C RAE1 RALB RALGAPA2 RAP1A RASAL2 RASL11A RBM15 RBMS2 RBMX RCBTB2 RCN2 RFC4 RHEB RHOBTB1 RILPL1 RLIG1 RMDN1 RMP64 RNF115 RNF138 RNF181 RNFT1 RPE RPL11 RPL12 RPL13A RPL14 RPL15 RPL19 RPL22L1 RPL23A RPL24 RPL26L1 RPL27 RPL27A RPL32 RPL36 RPL37 RPL39 RPL5 RPL6 RPLP0 RPS13 RPS14 RPS15 RPS15A RPS16 RPS17 RPS24 RPS25 RPS3A RPS4X RPS4Y1 RPS5 RPS6 RPS6KB2 RPS7 RPS8 RPSA RREB1 RTTN RUVBL1 SAP18 SAR1B SBF2 SDHAF2 SEC24A SEC31A SELPLG SEM1 SERF2 SERPINB6 SETD2 SETX SF3B5 SGO1 SHLD1 SHPRH SIDT2 SIGLEC5 SKIC8 SLC16A6 SLC28A3 SLC29A1 SLC39A11 SLC4A8 SLC7A2 SLC9A1 SLC9A9 SLC9B1 SLPI SMDT1 SMIM11 SNAPIN SNRPA1 SNRPB SNRPC SNRPD1 SNRPE SNTB2 SNX6 SPA17 SPATA7 SPCS3 SPN SPRYD4 SRI SRP9 SRSF7 SS18L2 SSR3 ST6GALNAC6 STAG1 STARD3NL STAT5A STING1 STRAP STX7 STYXL1 TAF11 TAF1B TANK TBC1D7 TBCE TBPL1 TDG TDRD3 TEFM TFAM TFB1M TFB2M THAP1 THG1L TIMM13 TIMM17A TK2 TM2D1 TMA16 TMCO1 TMED7 TMEM126A TMEM128 TMEM141 TMEM165 TMEM254 TMEM267 TMEM60 TMEM68 TNFSF13B TOMM6 TOMM7 TRA2A TRAPPC3 TRMO TRMT10C TRNT1 TSG101 TTK TUBA1B TWSG1 TXNL4A UBA52 UBE2D3 UBE2E1 UBE2E2 UBE2L3 UBE2T UBE2V2 UBL5 UBLCP1 UBN1 UBXN8 UCHL3 UQCC5 UQCR11 UQCRC2 URM1 UROD USF3 USP54 UTP23 VAPA VDAC1 VDAC3 VNN2 VPS13B VWA8 WARS2 WDR41 XTBD1 YEATS4 YWHAQ ZBTB26 ZC3H15 ZCCHC10 ZER1 ZNF106 ZNF219 ZNF32 ZNF367 ZNF37A ZNF461 ZNF77 ZRANB2 ZWINT
